Paper: PMC8538404
Source: Rummagene, which extracts columns of genes from supplementary tables. Genes are given as human symbols even where the study used another organism, and not in the table's order.

Column: 5516185.f5.docx-0-Gene_Symbol
Caption: Supplementary Table 4: all differentially expressed genes in all LAA tissues of AFib vs. SR using GSE2240 dataset (fold change > 1.5; P < 0.001 and q < 0.05)  Click here for additional data file
Genes (191): ABCA8, ABLIM1, ADD3, ADH1B, AHNAK, AKAP1, ALDH1A1, AMIGO2, ANGPT2, ANGPTL2, AQP4, AR, ART3, ASTN2, ATP1B4, BBX, BICD1, BMP7, BPTF, BRD2, BTNL9, C6, CACNA2D2, CARMIL1, CCDC80, CCN4, CFD, CGNL1, CHGB, CHL1, CLIC4, CLU, COG5, COL1A1, COL1A2, COL3A1, COL5A1, COLQ, COMP, CPLX1, CPLX3, CPNE8, CREB1, CRLF1, CTHRC1, CYBRD1, DCLK1, DCN, DDAH1, DDR2, DDX17, DHRS9, DHX36, DNAJA4, DNER, DPYSL4, DYRK2, EBF1, EDNRA, EFNA5, ENO2, EPB41L2, ETV5, FABP3, FBLN1, FGF12, FGF7, FMO2, FOXP1, FRZB, G0S2, GAREM1, GASK1B, GNAO1, GPM6B, GPR22, GSE1, GSN, GUCY1A1, HACD3, HIPK3, HK2, HLF, ID2, IGF2, IGFBP2, IL6ST, JMJD1C, KCTD12, KLF9, KMT2E, KPNA3, LBH, LDAF1, LEPR, LGR6, LOXL2, LRRC2, LRRC49, LYVE1, MAFK, MAP3K20, MBNL1, MBNL2, MCOLN3, MFAP4, MT1X, MTDH, MTUS2, MYLK, NAV2, NEGR1, NIBAN1, NPR3, NRIP1, NRXN1, NT5DC2, NTRK2, NUCKS1, PBX1, PCDH9, PCYOX1, PDE3A, PDLIM5, PIK3C2A, PIK3CA, PIK3R1, PLP1, PLPP3, PPP1R1A, PTDSS1, PTER, PXDN, RANBP2, RBP1, RCAN1, REEP1, RFLNB, RPL3L, RPS6KA2, RPS6KA5, RSBN1, RUNX1T1, SCAMP1, SCARA5, SELENBP1, SEMA3C, SERINC3, SERPINE1, SF3B1, SFRP5, SLC12A2, SLC25A36, SLC7A11, SLIT2, SOSTDC1, SPIN1, SPP1, STAG2, STC1, SYNPO2, TAGLN, TGFBR2, TGM2, THUMPD1, THY1, TIAM1, TIMP3, TMEM106B, TMEM245, TNC, TNNI1, TNNT1, TRDN, TUG1, TULP3, UBXN4, USP31, VASH1, VEZF1, WAC, WASHC2C, WNK1, XPR1, YAP1, ZBTB20, ZBTB38, ZNF12, ZNF148, ZNF292, ZYG11B

Column: 5516185.f10.docx-0-Genes
Caption: Supplementary Table 9: comparison of QPCR gene expression values between AFib vs. SR groups  Click here for additional data file
Genes (17): AKAP3, ANGPTL2, ATP1B4, BMP7, CACNB2, CHGB, COLQ, COMP, DHRS9, DNAJA4, EXT1, IGFBP2, MCOLN3, NPPB, RELN, TNNI1, TRDN

Column: 5516185.f11.docx-0-NPPB
Caption: Supplementary Table 10: bioinformatics roadmap  Click here for additional data file
Genes (6): ATP1B4, CHGB, COLQ, DHRS9, IGFBP2, SLC6A6

Column: 5516185.f11.docx-0-RELN
Caption: Supplementary Table 10: bioinformatics roadmap  Click here for additional data file
Genes (6): ANGPTL2, COMP, DPYSL4, RCAN1, RPL3L, TNC

Column: 5516185.f11.docx-1-MCOLN3
Caption: Supplementary Table 10: bioinformatics roadmap  Click here for additional data file
Genes (6): AKAP3, AQP4, ASTN2, CPLX3, TNNI1, TRDN

Column: 5516185.f11.docx-1-CEL
Caption: Supplementary Table 10: bioinformatics roadmap  Click here for additional data file
Genes (6): BMP7, CACNB2, COL4A6, GADD45G, GPR22, RASGRP2

Column: 5516185.f11.docx-2-Gene
Caption: Supplementary Table 10: bioinformatics roadmap  Click here for additional data file
Genes (15): AKAP3, ANGPTL2, ATP1B4, CHGB, COLQ, COMP, CPLX3, DHRS9, IGFBP2, MCOLN3, NPPB, RELN, SLC6A6, TNNI1, TRDN

Column: 5516185.f11.docx-3-ANGPTL2; 5516185.f11.docx-4-ANGPTL2
Caption: Supplementary Table 10: bioinformatics roadmap  Click here for additional data file
Genes (6): ATP1B4, CHGB, COLQ, COMP, DHRS9, NPPB

Column: 5516185.f11.docx-3-MCOLN3
Caption: Supplementary Table 10: bioinformatics roadmap  Click here for additional data file
Genes (6): AQP4, ASTN2, DPYSL4, GPR22, TNNI1, TRDN

Column: 5516185.f11.docx-4-MCOLN3
Caption: Supplementary Table 10: bioinformatics roadmap  Click here for additional data file
Genes (6): AQP4, GPR22, IGFBP2, RELN, TNNI1, TRDN

Column: 5516185.f11.docx-4-RCAN1
Caption: Supplementary Table 10: bioinformatics roadmap  Click here for additional data file
Genes (5): BMP7, CACNB2, GADD45G, RPL3L, TNC

Column: 5516185.f9.docx-0-Gene_Symbol
Caption: Supplementary Table 8: differentially expressed genes in LAA tissues of AFib vs. SR (fold change > 1.5; P < 0.05 and q < 0.05)  Click here for additional data file
Genes (195): ABAT, ABCA9, ACBD3, ADAMTS1, ADAMTS8, AEBP1, AGTR1, AKAP3, ALOX5, ANGPTL2, ANKRD23, AQP4, ART3, ASTN2, ATF3, ATP13A3, ATP1B4, BCHE, BEX2, BMP7, C1orf105, C7, CACNB2, CCL8, CCND2, CEL, CHGB, CHL1, CHN2, CISH, CKAP4, CLDN11, CNTN3, COG5, COL4A6, COLQ, COMP, CPLX1, CPLX3, CPVL, CRACDL, CRLF1, CRTAC1, CSRNP1, CTNND2, CXCL2, CYP1B1, CYP26B1, DEPP1, DGKI, DHRS9, DHX9, DIRAS3, DKK3, DPYSL4, DUSP10, DYNC1H1, EGR1, EGR3, EHD3, ENOSF1, EPHA4, ETNPPL, EXT1, FAM181B, FBXO9, FHL2, FMO2, FMOD, FYB2, GADD45G, GALNT16, GLG1, GNG12, GOLGA2, GPNMB, GPR22, GRIN2A, GSTT2, HADHA, HEXB, HK2, HMBOX1, HTR2B, IGFBP2, IL17D, ISOC1, ITGB2, JPH1, JUN, JUNB, KCNK3, KDELR3, KLF10, KLF4, KLHL41, KMT2A, KMT2E, LAPTM5, LBH, LDAF1, LGR6, LMF1, LRRC17, LRRC49, LRRN3, LSG1, LTBP1, LTBP2, MCOLN3, MLF1, MPP3, MS4A6A, MT1X, MT3, MTCL1, MYBPC1, NBN, NCOR2, NES, NLGN4X, NMNAT2, NPPB, NPR3, NR4A1, NR4A2, NR4A3, OTOGL, PAMR1, PDE8B, PLCB4, PLEKHA2, PPARA, PPM1L, PPP1R1A, PRELP, PRICKLE1, PRRC2C, PSPH, PTPN4, PTPRC, RAB31, RALYL, RASGRP2, RASL11B, RCAN1, RELN, RNF216, RORA, RPL3L, RRAD, RSF1, SART3, SAXO6, SEC63, SERINC3, SERPINE2, SFRP4, SFRP5, SLC26A9, SLC27A6, SLC6A6, SLC7A11, SLN, SMARCC1, SMC3, SNX22, SOSTDC1, SOX9, SPP1, SRPX2, ST3GAL1, STXBP6, SUSD4, SYNCRIP, TCF21, TFPI, THY1, TLL2, TMEM178A, TNC, TNNI1, TRAK2, TRDN, TYROBP, UCP2, ULK4, USP16, USP28, USP46, VCAN, VGLL2, WASL, ZC3H15, ZFP36

Column: CDTP2021-5516185.nxml--Gene_symbol
Caption: expressed genes with their P values, q values, and fold changes are listed in **Table 3**  The most significant differentially expressed genes with their fold changes, P values, and q valuesNPPBATP1B4COLQIGFBP2COMPSLC6A6CHGBDHRS9RELNANGPTL2TNCRPL3LDPYSL4RCAN1DNAJA4MCOLN3CPLX3TNNI1AKAP3TRDNASTN2AQP4CELGPR22GADD45GCACNB2RASGRP2BMP7NTRK2COL4A6
Genes (30): AKAP3, ANGPTL2, AQP4, ASTN2, ATP1B4, BMP7, CACNB2, CEL, CHGB, COL4A6, COLQ, COMP, CPLX3, DHRS9, DNAJA4, DPYSL4, GADD45G, GPR22, IGFBP2, MCOLN3, NPPB, NTRK2, RASGRP2, RCAN1, RELN, RPL3L, SLC6A6, TNC, TNNI1, TRDN

Column: 5516185.f7.docx-0-Gene_Symbol
Caption: Supplementary Table 6: differentially expressed genes obtained from both LAA and RAA tissues of AFib vs. SR (fold change > 1.5; P < 0.05 and q < 0.05)  Click here for additional data file
Genes (160): ABHD18, ACTG2, AKAP3, ALCAM, ANGPTL2, ANKRD23, AQP4, ART3, ASPN, ASTN2, ATF3, ATP13A3, ATP1B4, BCHE, BEX2, BMP7, BTG2, C1orf105, CACNA1G, CACNB2, CALU, CCDC163, CCN1, CCND1, CCND2, CEL, CHGB, CHL1, CNTN3, COG5, COL12A1, COL1A1, COL1A2, COL3A1, COL4A6, COL5A1, COL5A2, COLQ, COMP, CPLX1, CPLX3, CPNE5, CXCR4, CYP1B1, CYP26B1, DAPK2, DGKI, DHRS9, DIRAS3, DKK3, DLL1, DNAJA4, DNER, DPT, DPYSL4, EGR1, EHD3, ENOSF1, ETV5, EXT1, FAM181B, FAM81B, FAT3, FHL2, GADD45G, GALNT16, GHRH, GNAO1, GNG12, GPNMB, GPR22, GSTT1, GSTT2, HK2, HOPX, HSPA2, HTR2B, IGFBP2, INHBA, KCNK3, KDELR3, KIFAP3, KLF10, KLF4, LAPTM4B, LBH, LGR6, LOXL1, LRRC49, LRRN3, LTBP1, LTBP2, LYZ, MCOLN3, MPP3, MT1X, MTCL1, MXRA5, MYBPC1, MYLK, NCOR2, NES, NMNAT2, NPPB, NR4A1, NR4A2, NRF1, NRXN1, NTRK2, NUMA1, OTOGL, PDE8B, PFKFB2, PHLDA1, PLCE1, PLEKHA7, PPARA, PPM1L, PPP1R1A, PRKAR1A, PSPH, RALGAPA2, RASD1, RASGRP2, RASL11B, RCAN1, RELN, RGS4, RGS6, RNF216, RPL3L, SCARA5, SERPINE2, SFRP4, SFRP5, SLC1A3, SLC27A6, SLC6A6, SLC7A11, SLN, SMYD2, SNX22, SOSTDC1, SPP1, SRPX2, STING1, STXBP6, SUSD4, SYT13, THY1, TLL2, TMEM178A, TNC, TNNI1, TNNT1, TRDN, UCHL1, ULK4, USP46, VASH1

Column: 5516185.f8.docx-0-Gene_Symbol
Caption: Supplementary Table 7: differentially expressed genes in RAA tissues of AFib vs. SR (fold change > 1.5; P < 0.05 and q < 0.05)  Click here for additional data file
Genes (204): ABHD18, ACTG2, ADAMTS5, ADH1B, AKAP3, ALCAM, ANGPT2, ANGPTL2, ANKRD23, AQP4, ART3, ASPN, ASTN2, ATP13A3, ATP1B4, BCHE, BCL6, BLM, BMP7, BNIP3, C1orf105, CACNA1G, CACNA2D2, CACNB2, CALU, CCDC163, CCND1, CEL, CFD, CHGB, CHL1, CHRDL1, CNTN3, COG5, COL12A1, COL1A1, COL1A2, COL21A1, COL28A1, COL3A1, COL4A6, COLQ, COMP, CPLX1, CPLX3, CPNE5, CSRP3, CTSB, CXCR4, CYB561, DAB1, DAPK2, DGKI, DHRS9, DIRAS3, DKK3, DLL1, DNAJA4, DNASE1L3, DPYSL4, EHD3, ENOSF1, ERBB3, ETV5, EXT1, FABP4, FAM181B, FAT3, FBLN1, FGF1, FGF7, FGFBP2, FRMD3, G0S2, GABRB1, GADD45G, GALNT16, GFPT1, GGTA1, GHRH, GNAO1, GPNMB, GPR22, GRB14, GRIP2, HK2, HLF, HOGA1, HOPX, HSPA2, HSPA4, IGDCC4, IGFBP2, IGSF10, IL6R, ITGA8, KCNK3, KCNMA1, KCNN2, KIFAP3, LAPTM4B, LBH, LGI4, LGR6, LMOD1, LMOD3, LOXL2, LPL, LRRC2, LRRN3, LTBP2, MCF2, MCOLN3, MFAP4, MGST1, MPP3, MPZ, MTCL1, MXRA5, MYH11, MYLK, NAV2, NCOR2, NES, NMNAT2, NMRK1, NPPB, NRF1, NRXN1, NTRK2, NUMA1, OTOGL, OXCT1, PAPLN, PCDH7, PDE8B, PFKFB2, PHLDA1, PLCE1, PLEKHF1, PLP1, POPDC1, PPM1L, PPP1R1A, PRKAR1A, PSPH, PTER, PWWP3B, RALGAPA2, RARRES2, RASD1, RASGRP2, RCAN1, REC114, RELN, RGS4, RGS6, RNF216, RPL3L, RPS6KA2, SCARA5, SELENBP1, SFRP5, SHD, SIK3, SLC15A2, SLC16A14, SLC16A7, SLC1A3, SLC6A6, SLC7A11, SMOC1, SNX22, SORCS1, SOSTDC1, ST3GAL6, STING1, STXBP6, SUSD4, SYNPO2, SYT13, TESC, TFRC, TGFBI, THBS4, TIAM1, TLE1, TLL2, TMEM176A, TMEM176B, TMEM178A, TNC, TNNI1, TNNT1, TRDN, ULK4, USP34, USP46, VASH1, VIT, VSNL1, WIPI1, XPR1, XYLT1
